Gene lists read by software from the paper's tables and supplementary files (Rummagene). Names were converted to human gene symbols, whatever the organism studied; row order is not kept.

Genes (11): C3AR1, CYBB, GIMAP6, PLEK, TLR7, SAMSN1, MS4A7, LCP2, MSR1, MNDA, TNFSF8
Column: fmolb-07-576298.nxml--Gene_ID
Caption: analysis. However, all the 11 immune-related hubgenes were statistically significant with the log-rank test (**Table 1**)  Univariate Cox and log-rank testC3AR1CYBBGIMAP6LCP2MNDAMS4A7MSR1PLEKSAMSN1TLR7TNFSF8

Paper: PMC7768026
